Paper: PMC12535989
Gene lists read by software from the paper's tables and supplementary files (Rummagene). Names were converted to human gene symbols, whatever the organism studied; row order is not kept.

Column: fmicb-16-1649738.nxml-Table_1-Gene
Genes (16): BHLHE40 CSRNP1 EGR1 FOSB CENPA TWIST1 RELB FOS JUN CREB5 SNAI1 NR4A1 HEY2 ATF3 NR4A3 ARID5A

Column: fmicb-16-1649738.nxml-Table_2-Gene_symbol
Genes (39): CLDN1 TJP2 OCLN POSTN TGFBR2 ID2 SMAD7 VEGFA IL11 COL4A1 TGFBR3 DUSP2 VWF NEDD9 CCN2 COL4A2 PMEPA1 FN1 NECTIN4 ID3 SNAI1 VCAM1 PGF COL3A1 BAMBI ICAM1 NOX4 TAGLN FLT1 ITGB3 ACTC1 PDGFB ACTA2 SMAD3 EDN1 DUSP8 PMAIP1 ID1 FBLN5

Column: fmicb-16-1649738.nxml-Table_3-Gene_symbol
Genes (28): COL5A1 MMP1 ADAM32 ADAMTS10 RHOJ RHOD CDC42BPG ADAM12 ITGB8 COL4A1 PLAT COL3A1 COL27A1 RND1 ADAMTS12 MMP25 DDR2 FN1 LAMA1 ITGB3 ADAM8 COL5A3 SERPINB2 ITGAX SERPINE1 ADAMTSL5 COL4A2 RHOB

Column: fmicb-16-1649738.nxml-Table_4-Gene_symbol
Genes (32): CSF3 TNFSF10 BBC3 TNFSF13B IRF1 CCL2 TNFSF18 CASP1 TCIM CSF1 NFKB1 TNFRSF10C TNFSF11 TP53INP1 TNFSF9 BCL2A1 TRAF1 PMEPA1 CASP8 TRAF4 TNFRSF9 IKBKE TRAF2 NFKB2 BCL2L11 CCL20 CSF2 TRAF5 TNFSF4 TNFSF15 IFNB1 TNFRSF1B

Column: Table_1.XLSX-Supplementary_Table_1-Unnamed_1
Genes (1705): KCNIP4 TM7SF2 RNF122 TIGD1 ZKSCAN2 XAF1 CSF3 IFIH1 LMBRD2 WTIP TCF21 SMIM43 ZNF552 LOC102724560 RBM10 GABRE NEURL3 N4BP3 CCDC40 BMAL1 FGF2 TNFSF11 SAA2 MXD1 BTN3A3 IL1A DLX2 CDIP1 RASSF5 LACTB LOC102724428 GLCCI1 ATOH8 MANSC1 ATP2C2 ZNF14 ZNF502 CGRRF1 ZNF510 FBXL7 GNAZ SPOCK1 SPTBN5 UBTF GALNT15 SPRY3 CRIPT HEY2 PSORS1C1 WHRN THSD1 EREG SESN1 SPRY1 KITLG TNFSF4 RALGPS1 SLC26A11 GABRR2 BACH2 NRARP ETV7 DYRK3 USP54 HTR1D PGAM2 DNAL4 ITGB3 FAM171B TOMM5 SLITRK4 LRRC37A3 IER2 IGF2 PTCHD4 RAB15 DCHS2 GBP5 DISP1 PLAT NHLRC1 FKRP CXADR CD200 PLK3 ACOT4 MRGPRF LLGL2 ALPK3 ARVCF GUCA1B FAM177B BMF POLE TMCC2 YJU2B AHR NR2F2 SYT7 MCF2L2 BMP8A TMEM175 FBLN5 SNAP25 PGM2L1 ATP2A3 CAV1 FAM184B YARS1 KCNJ14 BLK ARHGEF6 ZBED5 PCP2 NMNAT2 RUMY1 USP37 MCM10 FSD1L DUSP1 FN1 RNF208 CHMP4C HESX1 DPF3 ERRFI1 ARHGEF4 LOC122513141 TICAM1 TWIST1 PRRG4 SOCS1 STC2 BMP4 HES6 ST3GAL3 TP63 COA5 TOP2A PLA2G6 CREBBP TSLP MFAP4 ZNF701 ANKRD1 CXCL3 H4C3 HIF1A XBP1 ZNF713 LRRC7 TMCO6 WNT5A GPHRB CRYZL1 SLC26A2 EPGN NLGN3 LBR HOXC8 CEND1 SIRPB2 LRRTM2 EEPD1 GBP2 ZNF697 ANKRD13B GRAP CAMK2N2 H2BC5 ZNF165 ZNF483 WDR25 RSPH4A RNF227 SH2D3C AMH EVI2B DCN GRAMD1B PTP4A3 WNT9A ANP32A SOX6 NR4A1 SFR1 CHML CLDN1 SLC3A2 GEM PLEKHG1 RRP12 MT-CO3 PCDH18 SYNM PCDHGB6 ITPKA MIP C5orf24 ADAM12 TMEM121B ACO1 SERPINA1 CENPE BEST4 MT-ND6 PSPH SPAAR PTGER4 FNDC8 GBP4 IL1B TUBE1 PMEPA1 PDCD1LG2 SCARF1 DOLPP1 ADAM32 KPNA2 SLC7A5 TNRC6C PER2 ZNF30 DAB2 HSH2D CLTCL1 GSTO2 APOL6 PHOSPHO1 TTC29 BLTP3A BRSK1 GRB10 KCTD16 COL5A3 SAMSN1 ARHGAP40 HBP1 GADD45A TNFSF10 SIGLEC6 CCNE1 KCNJ15 TREM1 FBXL8 EPB41L4B AOC2 P2RY2 CFAP44 MEDAG PHLDA1 CLDN15 SLC25A34 NPPA DNAJB9 CEMIP FBXO43 FAM24B BICC1 RARRES1 AURKA BTG2 PDZD2 LMF1 EIF1 KLHL4 HIVEP2 PDRG1 DCHS1 RALGPS2 RCAN2 ARHGAP18 XPC ZNF280C CPA4 BRME1 RASD1 MYOZ3 KCNT2 ZNF514 CFAP96 CA13 RDH10 PIK3CG CERS1 FAM171A2 GAS2L3 PTGIR HADH CISH PROX2 BRF2 MRPS14 ARL13B AR CEBPD APC2 APOL1 MTURN DCDC2B CYP4F3 TRAF4 CDCA3 PLEKHA6 BCL2A1 TNFRSF9 MYH3 TBC1D8 RAPGEF5 MAPK10 TMEM168 BTC RRS1 EDNRA BRPF3 UNC5B H1-0 DTD2 PTGS1 NCKAP5 H2BC8 USP2 BHLHE41 EFR3B WBP2NL IKZF2 SRSF5 MVK CCDC8 CDKN3 APOL3 LSMEM1 CRYZ RAB20 CGN PDE7B HDAC5 DPF1 ANKRD36 RBM44 GABARAPL1 RBM12B CDC6 PPP2R5B IL18R1 KIF20B HOOK2 RUNX1T1 HCFC2 MYBL2 SPATA2L INPP5J IL1RAPL2 OXTR ZFP3 TSC22D3 C5 JUNB MDGA1 TIGD2 NUF2 CD69 SDCBP2 PTGER2 FAM174B SHISA3 CLN8 YPEL2 LYRM7 CITED2 FNDC10 SLC9A1 HCAR1 TRAF1 RBM38 GRIN2C DTL DUSP14 NDRG1 LRRK2 UBE2C MAPRE3 DNAH6 RAB3A NFKB1 IRAK2 C10orf95 NNAT TM4SF18 RADX LZTS3 ZNF320 ATF3 RAB42 NABP1 ERFE ZNF442 GIMAP2 VWF DLGAP5 HOXD4 B3GALT4 GALNT5 ZNF112 PTTG1 PRMT3 CFLAR BICDL2 EVA1A RBL2 THTPA TM6SF1 LRRN3 IL4I1 SYT12 CYP27B1 TNIK SYNJ2BP ZC3H12A MEX3B IL31RA ZNF587B GCH1 DEPDC1 PLEKHG4 RP9 TYRO3 CSF1 NPHP1 CTSS ZNF10 RTP4 DUSP10 SACK1D EMILIN1 SP140 PLPP3 ABTB2 MYH16 SPACA6 CCDC9B PTGFR ASRGL1 GDF6 METTL1 ZNF184 PPP1R3F EFNB1 FHIP1A NOX4 DPY19L2 PIGH PAX8 IFNAR2 PTPRN2 FPGT LRATD2 BAMBI S1PR1 H2AC20 SCG5 ATXN7L2 COL5A1 TYW2 PLCL2 MID1 HILPDA MT1A CCDC17 PDE4B ATXN7 TSPAN2 KCNK2 NFKBIZ SPAG16 COL7A1 WDR35 ATP6V1G2 PRRX1 NPTXR PCK2 TBX18 ADRA1B SLC11A2 RNASEH2A NUDT6 FJX1 NAV3 MGARP INSIG1 ZNF425 GLIS1 IL17RE DHRS7B ZNF674 KIAA1549 RHOBTB1 NOTCH1 RNF145 CREB5 CEACAM19 ZNF780A TTN GARS1 RASGRP3 REL ZNF665 SLAMF9 TNFRSF10C CDC42EP1 VEGFA GSDMB ERN1 FDXR YPEL4 ABHD17C LPO ZFC3H1 DUSP2 PRSS27 MFAP2 SPHK1 MEFV POU2F2 ZNF296 RNF125 ZNF585A FOSB HBEGF COL27A1 GVQW3 RORA MX2 CABLES1 COL4A1 KIF23 PARD6B E2F8 FBXO41 ETV3 DRAXIN EEF1AKMT4 PODXL VASN PRR22 ANGPTL4 KIAA0040 MRGPRX3 FLRT2 CA9 SAA1 PILRB PRKAB1 BTN3A2 SERPINB2 TRPA1 SLITRK5 NRK CDC42BPG BUB1 MT-CO1 MT-CO2 CENPA TARDBP CLEC2D MYLK2 MAT2A GALNT3 ALX3 SERTAD1 DDIT3 KBTBD8 ADCY4 C11orf71 GAS1 SNAI1 NEBL NBPF11 KCNQ3 SMAD7 CELSR3 HTR7 TNC VMAC SPIRE2 SHF SH3TC2 ITGBL1 ETV1 L3HYPDH TNFAIP2 CRISPLD2 ZNF202 KCNJ12 LINS1 FGF14 H2AC25 INTS7 PLK1 CPM JPH2 STEAP1 TRMT5 EXOSC6 TPH1 TRDMT1 TESK1 CBX8 APBA3 SH2D2A EDN1 RPGRIP1L BEX1 KLRC2 MPZL2 NTM SERPINE1 TRIM26 SLC28A3 CFB TIGAR ID1 ABCA1 SELPLG ZNF596 SPRYD4 PSRC1 TUG1 ARHGAP30 BMP8B TYW1B ZDHHC11 SKA1 CDSN DDX60L BTBD8 IGFBP3 NCKIPSD LAMA1 RAB3IP NSUN7 COL3A1 CCNB2 H4C8 PDLIM3 BHLHE40 EDN2 LRP3 NFE2L3 RRAD ANKRD18B BSN C15orf62 COX19 ARHGAP4 CCNG2 ANGPT1 PITPNM3 CGA CSMD3 JADE2 IFT81 MYEF2 DENND5B ID3 TMTC4 IHO1 BRWD1 NOXO1 UPP1 BPGM C1orf198 TTK SNRK PDK3 VWCE ZP1 MEIS3 CCNA2 PAMR1 ZNF862 RGS4 TRIM61 RHOJ MAP3K10 C1QTNF6 CNN1 TRIB3 ANKRD11 ZC3H12D PAK6 ALDH1B1 XDH DYNLT2 OSBP2 ID2 ZNF582 CYFIP2 EFNA1 PIF1 ZDHHC1 FBXO6 FAM222A RASGRP1 VASH1 ADRB1 PLA2G4C CEBPG ELFN1 GPR87 TP73 FRMPD4 ACSL5 LTK FGFBP3 PIGM CYP1B1 WWC1 RAPGEF4 PNRC2 PANK1 B3GALNT1 ZNF141 PDK4 HDAC11 FAABTP DGKI MT-ATP8 STEAP2 UPF1 GCNT2 BCL9 HNRNPH1 DNMBP CNTN1 FOXG1 GAN PRDM8 ZNF672 EPPK1 NTN1 RAB6B PDGFB ERMAP NUAK2 NXPH4 IKBKE GRAP2 TAF3 FAM53A PPM1D ADAP1 WDR47 DDIT4 DZANK1 KCNC4 NPR3 PURB SLC31A2 LRRC37B P2RX7 DUSP4 EIF2AK4 TNFAIP8 VLDLR TLE2 DIXDC1 RNF144B ALDOC WNT16 DLL4 ZNF594 CLDN7 QRICH2 TNFSF15 SPMIP1 GRIK1 SDC2 GDF5 CGNL1 SMTNL1 H2AC6 PRKCZ RTL3 DIO2 C11orf91 NT5M NUPR1 LIME1 SLC1A4 ANKMY1 PTPRR CDCA5 PYROXD2 NMT2 ADAM8 PMAIP1 SAMD9L JRK RBM15 LUM DET1 DHPS GK5 AKR1C3 H2AC11 MLH3 TRIM36 ZFP69B SEMA7A ZNF571 MISFA KLHL9 SLC9A7 POSTN CASKIN2 PTGIS LRRC17 ZNF660 PRICKLE1 GSAP TMEM223 GREB1 FBXL2 CCIN SLC45A1 SLC68A1 PCDH12 CMBL NGFR FOXD1 MORN4 H2BC11 IPO13 ZNF780B AMIGO2 SPAG17 LMCD1 GNG2 SPTLC3 IL20RB ZNF239 SLC7A1 UGCG DDB2 CDT1 ATP13A2 GRPEL2 LOC124904542 SLC1A5 CA2 CSF2 GCNA TNXB PDE3A CHST11 SPATA18 PIWIL4 MEX3A GP1BA RPH3AL CDKN1B E2F1 IGFBP5 ARHGAP12 NRG1 EEF1A2 H1-2 BBS1 ZNF408 ING3 CCNF RAB26 UPK2 SHMT2 DHRS2 MSANTD7 C2CD3 MRAS ABCG1 HSPA1L RRM2B BAIAP2 CCNB1 FZD5 HAS1 ARHGAP39 EXO1 ARHGAP11A ADTRP SLC25A25 PLAAT4 CLDN14 CGAS FGF5 ABHD8 C11orf68 ELOVL7 AOC3 AEN BBS10 H4C9 AKAP12 NECTIN4 VIL1 PLK2 KCNJ2 ABCA6 PPP1R15A KIF5C EBF1 TMEM178B DGAT2 RAC2 OSGIN1 GASK1B KCTD11 ARNT2 SLC19A3 LNP1 CLEC14A SESN2 LILRA6 RGS7 CDKN2AIP ABHD4 KIAA0825 PPP2R1B IQGAP2 MED12L PCDHGC3 CPEB2 MAFK ZNF837 KLF2 ST6GALNAC3 ACSS3 GPR39 DENND2C MAP3K5 KDM6B TOP3A NEK2 SLC7A11 CASP1 CXCL10 RUNX2 AVPI1 RHOB ADGRL3 NFIA ZNF569 CAV2 SOCS2 ONECUT3 CDKN1A SALL2 TACSTD2 ECM2 ZNF608 KNSTRN ITGAX CP MOAP1 CHST3 H2BC12 PAPPA HES7 TMEM71 SLFNL1 CPA3 SPDYE1 LYPLAL1 MAPK8IP1 B3GNT5 PRR11 SBSN LEPROT SLC19A2 XKRX CENPF SLC46A3 ZBED3 SLC6A8 TIFA NOD2 TIPE1 PINX1 H2BC21 DEPP1 ZFAND2A GMPR TBCC PLD1 PPP1R3G NOS1AP E2F2 ZSCAN5A EIF1B BGN ZNF785 TMEM184A FANCF OPLAH ZXDC CXCL8 CSKMT KLF9 CDR2L SOX12 NR4A2 TRIM45 ARFGEF3 IL24 CDK18 SLC5A3 KCTD15 SCN3B KRT15 TXNL4B SLC31A1 WDR5B SYT16 C1QL1 PTPN7 OSBPL6 JDP2 CD72 SARS1 TMEM170B RFX2 C1orf162 AARS1 TMEM217 SLC5A10 LRRC66 ZNF670 SLC24A5 CXCL12 RGMB ZNF726 SMAD3 TMEM47 RELB ACER2 RBM12 PPARD CXCL2 FST CAVIN2 ZNF565 LRRIQ1 NIM1K SIRPB1 SLC8A3 CCL20 COL4A2 TNFSF18 ZNF879 CACNB1 SSTR1 RASL10B CCL2 MSX1 TAPT1 PPP3CB PRLR ZNF367 ZNF586 N4BP2L2 ZNF546 ATXN7L3B SEL1L3 ANKRD33B HDAC9 CACNB2 DHX58 TRPV4 SPEF2 GATM ITPKB PAPLN ANXA10 ABCC4 TMEM38A C21orf58 ZNF391 MAP2K6 HERPUD1 PRR16 ALDH1L2 DOHH FAM124B ADAMTS10 CA12 TNIP3 MTHFD2 IFNB1 ARHGAP29 ULBP1 TMEM86A SNX16 RGS2 NINL XYLT2 CDC25B PIGA ANXA2R THBD GFRA2 DEPDC1B TMEM236 ZNF680 EID2B HSD11B1 ERN2 ZFPM1 PRRX2 GPR135 TSPAN33 ZNF324 CHMP1B VEPH1 HSPB8 TBX19 IFT70A MDFI CD93 BCL2L11 VSIG2 CCN6 BDNF ICAM4 KIF14 SFN CCDC171 PCDH9 TENM4 CCDC74A CARS1 STARD3 WDCP CLEC2B MAPK8IP2 SIAH2 OSR2 NDOR1 ZBED8 CDK15 CSPG5 RIBC2 PRMT6 RNF144A FZD2 KIF20A IFRD1 RAB27B AZIN2 CIART CCNO MEST SMIM30 ZNF335 HES2 DEPDC7 HNMT TGFBR2 IL11 OGA NBPF1 CKS2 ZNF33B CEACAM1 CCR7 RSAD2 ADPRM ANKRD36B LYSMD2 TJP2 RFLNA SIK1 RAPGEFL1 FLCN NR5A2 TRAF5 TMT1A HPDL CMKLR2 DPYSL4 JAG2 B4GALNT1 HK2 PDE4D PLCH2 PPM1H ARHGAP11B CSRNP1 WAS PIK3AP1 CLCN5 RCSD1 VCAM1 CRTC1 ZNF345 TGFBR3 ZNF773 SPRY4 MNT PTCH1 THBS1 SERPING1 TRAF2 ASIC3 PVR PALMD HMMR C6orf120 CYTH4 SLC4A5 C3 ARHGEF3 SV2A MT1X ZBTB43 CES3 ATXN2L HNRNPA1L2 CTXN2 TMEM171 MGP ABCC9 ZNF74 RUNX3 ADAMTS12 PRELID3A LPAR1 MFSD2A TNFAIP6 SLC33A2 MERTK HECW2 SLC2A10 PIK3IP1 RCOR2 RFX1 ALDH3A2 BSCL2 ZNF641 CHST6 AQP3 ADPRHL1 SCG2 ZNF280B SGK1 TP53INP1 EDA2R DNAJC6 CDC25A PABIR2 CYTIP SGO2 KIF18A PARD6G RANBP6 GADD45B ZNF860 TRERF1 ELOVL6 HPS3 TSPAN12 N4BP2L1 TMEM117 PLA2G4A POU6F1 RSRC2 HRCT1 PPP1R35 DAB2IP ARID5A MYLIP MAP10 IL7R MMP25 LVRN RUMY4 DUSP8 SPMIP8 NALCN TEX14 TTLL11 C1GALT1C1 NUP58 ZC3HAV1L KDM7A VASH2 GIMAP6 RASA2 ATF7IP CXCL1 ZNF2 ZHX2 PRMT2IP ENKUR SEMA6D RCCD1 AIRIM MINAR1 RASSF1 ECT2 DCLK1 ANKRD18A VWA5A MRPL50 DEPDC4 EGR1 CD47 HYLS1 PGF PKP1 GRHL3 ZBTB26 MACROH2A2 CNIH2 COXFA4L2 LPAR2 FOXP3 ANO9 ADGRL2 DNAJB2 TBC1D32 IL15 ZNF653 CSGALNACT1 SLC12A7 LURAP1 BORA AMPD3 PEX5L ARHGDIB PODN SIX1 LPAR5 GCNT4 ORC1 NKX3-1 EFNB2 SPATA31H1 L3MBTL3 LMO4 KIAA1755 C13orf46 NFKB2 CXCL11 ZNF467 IL33R TINCR TES GAL3ST4 FUT1 TM4SF1 KCTD19 CYSRT1 CCN2 MT-ND5 TMEM38B NFKBIL1 CNR1 SACK1A FGFR3 DYNLT5 NYAP1 ZNF503 CBS TRPM2 ELF3 MCC BMPR1B OTOF MIGA2 ZFHX4 CDC20 SLC6A9 ITGB8 LDLR KLF17 EMP1 BIRC3 NDC1 MT-ATP6 CXCL5 TMEM40 SLC41A1 CD83 ZNF554 TAGLN NR4A3 CEP43 SLC25A38 ENC1 PPP1R16B EVI2A WWOX SH3RF2 SPX TNFAIP3 MDM2 PFKFB3 LPAR6 ACTC1 KCNG1 FSBP ZNF16 IL17RD GXYLT2 CAVIN4 FOXO6 APBA1 PHF23 ZFAT TNFRSF1B OBSL1 CNNM4 ZNF248 ODAD4 ACTA2 CBX2 FOS ZNF462 NMNAT1 ASGR1 ZNF821 ICOSLG PROSER2 BLOC1S2 HELZ2 PLCXD2 PHGDH MISP INKA1 APLN MYPN ABCA10 MARS1 IFT70B GNA15 LMTK1 HNRNPH3 GPR156 DRC10 H2BC4 INKA2 CDC14A TIMM10B TMEM60 H3C10 GPSM2 PABPC3 HCN2 BUB1B DLL1 MYB PLEKHH1 EML1 DUSP16 GPT2 TRIM35 LDLRAD3 CRYAB JRKL CHRM4 ANKRD29 PTPN6 RGCC GPR85 CDADC1 ACCS HDAC4 ASPM CSRP2 CCDC149 LOC124905564 OVGP1 BBC3 NOX1 TRPV3 ADAMTSL5 MYOM3 IL21R NACAD LDLRAD4 FSTL3 PPP1R3E CHD2 RHBDD1 ZNF79 CRB2 PSAT1 LIF PTK2B FAM53B ZNF654 RPGRIP1 PHLDA3 USP18 LPCAT1 NFATC2 RAPH1 SPIN2B CCDC190 ZNF841 KYNU KLHL6 TMEM260 ADM2 C5orf63 H2BC6 TUFT1 LURAP1L MAN1A1 ZNF695 U2AF1 PLPP6 DDR2 LOC112694756 CCDC146 RHOD ATF4 ADGRA2 TLR2 ZMYND8 MT-ND3 ALPK1 FPR2 LOC124903757 PPCDC AGBL2 ZSCAN22 CASP8 EID3 TAMALIN INHBA ZKSCAN7 WDFY1 TRIM6 TSPYL4 SH2D1B C1S NR1D1 NFKBIE NOCT SPECC1 APLP1 NFKBIA ARL6IP5 TTC32 BNIP1 VMA21 PIDD1 TCIM RUMY2 KCNN4 AIF1L ALOXE3 MESP1 BMP2 CCDC121 FAM110A NOG ZNF280D SKP2 ZFHX2 AOX1 CRMP1 PNCK RASL11A SPRYD3 H2BC9 SLC45A4 CCNE2 ADGRA3 RNF41 BCHE KRT34 POLH PRKAG2 KLF4 TENT5B PCDH1 DRP2 REP15 ASNS MEIS1 CYP24A1 TPRN SLCO2A1 GPR155 DARS2 FAM186B MYO7B NEDD9 CXCL6 FBLN7 SIM1 ZCCHC8 PTX3 TNFSF9 EIF4A1 TARS1 SLC25A42 JUN UACA OCLN WDFY2 NFKBIB TRIM22 ARHGAP9 CENPI KLF5 CLDN11 ZNF251 FSIP1 TUBB1 TNS1 IL3RA ANKRD22 MIB2 UBAP1L RND1 SLC11A1 PELI2 FLT1 PNISR IRAK3 SLC25A19 SERINC2 C1QTNF12 GPR17 FGF12 OLFML2A IL15RA IRF1 TTYH2 ICAM1 BHMT2 HMOX1 HES1 ZNF512 MYO1D TMC7 DNAH5 TNFSF13B GPR161 ESR2 TET1 SLC9A3 MPP2 VGF SNTB1 GARIN1A ANGPTL1 JUND KIAA0513 TRPC4 FIGN FOXO3B TMEM182 STC1 CRYBG1 TSPAN18 UNC13A PCSK1 SMG9 PAPPA2 PAQR6 GDF15 CCDC85B PARD6A EHF ABAT PAIP2B EPHA2 COXFA4L3 HSFX4 ZNF488 CAMK4 PCDH7 PINLYP CHAC1 DNAH1 LBH FAM107A ZFP36 SH3BGRL2 ZNF473 VNN1 HJURP EPM2AIP1 RIN1 ZNF703 KHDRBS3 KRT17 JAG1 MMP1 MRPS24 LGR4

Column: Table_2.XLSX-Supplementary_Table_2-Unnamed_1; Table_3.XLSX-Supplementary_Table_3-Unnamed_1; Table_4.XLSX-Supplementary_Table_4-Unnamed_1; Table_5.XLSX-Supplementary_Table_5-Unnamed_1
Genes (1610): RFX6 ZNF439 ZNF582 ZNF333 ZNF350 ZNF213 ZNF717 ZSCAN29 ZNF729 ZNF789 TMF1 ZNF202 POU2AF1 NKRF FOSB ZNF41 ONECUT3 ZNF205 MESP2 POGK LEUTX ZNF518A MEIS3 ZNF563 ZNF786 HOXC5 ZNF35 SCX ZNF626 ZNF727 HHEX ZNF280C IRX5 ZNF648 MAF ZNF440 ZNF280A TFDP3 ZBTB25 THRB NR2F2 OVOL1 ZNF490 KLF3 IKZF2 AHRR PTF1A FOXI3 ATMIN ZNF354A HEY2 ZNF768 ZNF80 ZNF764 GCM2 HOXB13 ZNF362 HEY1 ZNF836 STAT1 DLX6 MSX2 ZNF70 HOXD13 HOXB5 SKIL SCMH1 ZNF223 CGGBP1 AKAP8 ZSCAN4 EGR1 HOXD1 ZSCAN12 E4F1 IRF3 ZBTB1 ALX1 SP3 ZNF703 HSFY2 NFIA HOXB3 MLXIP ZNF493 ZNF69 ZNF449 PRDM16 MSX1 PRDM15 ZNF883 MYSM1 MZF1 BATF2 ZNF829 RFX1 FOXO1 SOX2 NR2F6 ZNF329 RXRA ZSCAN26 ZFX PRDM6 ZNF776 DPRX HOXB8 KCNIP3 ZNF808 FOXF1 MXD4 NANOG ZNF107 NR1H3 ZNF358 ZNF124 ZNF579 STAT5B CSRNP2 ZNF266 ZNF649 VDR ZNF433 ZNF23 IRX4 JAZF1 ZNF396 HES3 TLX1 ZNF397 ZNF141 KIN ZNF521 ZBTB14 THAP6 HLX ZNF528 TBX2 ZNF672 ZNF219 ZNF431 ZNF76 ZNF121 MBD6 MSC ZNF688 ZZZ3 IRX1 HOXA2 HIC2 ZNF280B ZNF408 CRX PRDM12 SIX3 EBF3 THAP9 ZSCAN2 ZNF646 ZBED6 POU3F2 PROX2 CPEB1 EGR4 ZNF385D ZNF879 TP63 ZNF728 TBX18 BMAL2 ZNF426 SATB2 EGR3 ZFAT ZBTB38 ZNF584 ZNF726 DZIP1 ZNF112 ZNF805 ZNF385B ZNF66 FOXR2 ELK4 TCF7 ELF4 ZNF616 ZBTB42 ZNF471 TWIST2 IRF7 KLF6 ZNF749 ZXDC TBX3 NHLH1 SMAD3 EBF2 ZNF865 ST18 HOXC9 PBX2 ZNF451 RORA MBD1 TCF4 ADNP ZSCAN5B BARHL1 ZNF284 ZNF746 BAZ2A BCL11A ZSCAN16 HMGA2 POU2F1 NR2E1 BCL11B TEAD2 MYBL2 MXD3 ZNF610 ZNF134 ETS2 ZBTB10 SMAD1 ZNF502 NRL ATF5 ZNF419 ZNF569 CREB3L3 ZNF215 ZNF83 POU5F1 PRDM1 TBX6 ZNF75D ZNF354B HOXC6 ZNF653 IKZF5 CENPS ZNF735 ETV6 ZNF662 FEZF2 GCM1 TLX2 GRHL3 BNC1 ATOH1 MIXL1 TOPORS ETV5 KLF1 ZBED2 PURB ZBTB33 MXI1 ZNF706 GPBP1L1 NFIX BATF3 CENPT IKZF1 ZNF658 ZFP41 ZNF189 SOX11 FOXJ1 ZNF382 MSGN1 ZNF578 MEIS1 NFIB ZSCAN23 ZBTB47 HOXD10 CARF TPRX1 FIZ1 FOXA2 YBX2 KLF2 SOX9 NEUROG1 LHX4 AEBP1 ZFP82 PCGF6 USF2 ZNF385A BCL6 FOXI2 ZHX3 THAP12 MTF2 HSF4 ZBTB48 ZNF416 ZNF664 MKX ZNF517 FOXD1 ARID5B SRF EBF1 ZXDA ZNF300 ZFP91 TCF21 TBPL2 ZSCAN5A ZNF212 NFYC JRKL ETV3 TBX19 ZNF140 ALX4 HOXB7 ZSCAN32 RFX4 ARX ZIC4 GATA5 HOXD12 ZNF404 ZNF684 ZNF79 BRF2 ZNF143 EVX2 JRK VSX2 TBR1 BBX CXXC4 LIN28A ZNF624 HELT TBP SOX7 CDC5L ZNF775 ZNF341 ZNF681 ZNF594 ZNF595 NR5A2 MITF ESR2 ZNF667 MTF1 TEAD3 HOXA9 TFDP1 ZFP37 PPARG IRF2 GTF2IRD1 ZNF226 CTCFL KLF17 ZNF562 TFE3 EBF4 MAFG AKAP8L CAMTA2 SKI ZNF469 DOT1L ZNF432 ZNF709 ZFY ZBTB49 ZNF710 IRF9 EMX2 ZNF644 ZNF691 ARNT2 TERB1 STAT5A TEAD4 CEBPB DLX5 TET1 FOXL1 BARHL2 ELF1 ARID3A SCAND3 MYC KAT7 PAX2 ZFP2 NFATC1 ZNF14 SMAD4 ZKSCAN5 THAP11 CHCHD3 IKZF3 ZNF487 HOXB4 ZNF669 VAX1 POU5F1B MLX NR5A1 ZNF625 INSM1 ZNF675 ZNF45 ZNF620 NR2E3 NANOGP8 ZNF540 ELK3 MEIS2 ZKSCAN3 MTERF3 ZBTB17 ZNF536 DDIT3 ZNF501 ESX1 ZSCAN9 HOXA10 ZBTB21 FOXD4L5 FOXD4L1 STAT6 THAP10 NFXL1 ZNF546 ZNF236 ZNF747 SAFB CUX1 FOSL1 PEG3 MAFB SNAI3 ZNF98 AEBP2 ZNF132 ZFP62 ZNF671 ZNF799 NR1D1 NANOGNB NEUROD1 ARID3B SRY ZNF573 GATA2 ZBTB41 RBPJ ZNF813 CSRNP1 HAND1 BHLHA9 ZXDB GFI1B TBX10 TFAP2A MGA E2F6 ZNF345 SNAPC4 ZNF544 ZNF655 RHOXF2B ZNF446 CDX2 ZNF417 RXRB ERG ZNF629 ZBTB6 PLAGL2 HOXA4 GATA6 ARHGAP35 SLC2A4RG TGIF2LY MXD1 RBSN THAP7 TFAP2B ZNF444 ZNF217 JUN KLF11 ZNF596 ZNF480 ZNF560 FOXP2 ZNF154 PCGF2 CEBPD ZNF529 YBX3 DLX4 ZNF436 ZNF195 HOXC11 TF TET3 HMG20B ZNF692 ZNF700 NPAS4 HES2 HSF2 SNAI1 ZNF418 POU6F1 FEZF1 WT1 ZNF474 HOXA13 TTF1 TP73 SIX6 NR6A1 ARID5A ZBTB46 BACH1 ZNF84 TCF24 ZNF148 OSR2 GLI3 NR0B1 LMX1A DRAP1 ZEB1 TCFL5 ZNF324B ZFP57 ZNF618 ZFHX4 THAP3 ZNF679 ZNF461 E2F1 DMRTA2 ZNF614 POU3F4 POU2F2 SNAI2 HES5 HOXB9 MESP1 FOXK2 ZNF705D ZC3H8 ETV4 KDM2A SCRT2 ZIC5 TCF20 ZBTB7C ZNF526 PURG FOXS1 ZNF277 DRGX HOXD8 GSX1 SP9 WIZ ZNF674 ZNF30 TSHZ3 TCF12 ESRRB SOHLH1 ZBTB44 VAX2 LHX2 E2F5 PITX3 ZNF283 HMX2 ZBTB20 NEUROD6 CDX4 IKZF4 RORC ZNF736 SOX13 KMT2A SOX21 ZKSCAN7 ZNF843 ZNF486 FOXJ2 ASCL1 ZNF676 ZNF12 NEUROD2 ZNF570 ZNF845 HOXA11 PROP1 HIF3A ZNF888 HLF ERF FOXQ1 ZNF33A INSM2 MEOX2 ZNF24 TBX1 EOMES ESRRA TFEB CTCF DMRTC2 FOXC1 TFAP2D ZNF740 ZBTB35 ZMAT1 CPXCR1 SALL1 ZNF324 BARX2 ZNF574 ZNF302 SALL4 ZNF443 TBXT NR3C1 ZNF782 ZNF551 ZBTB26 SON ZNF415 TWIST1 NFE2L2 ZNF165 ISX REST ZNF564 ZBTB4 HMG20A ZNF251 ZNF784 DMBX1 HES6 MECOM ZNF837 ZNF264 KLF12 BHLHE22 ZNF423 ZNF460 ZNF177 GMEB1 ZNF273 GMEB2 E2F3 ARID3C ZNF778 TBX20 MYRFL ZNF641 CC2D1A MAFK REXO4 ZNF497 ZNF91 AIRE ZBTB8A ZHX2 MNT CBLL2 FOXD4L4 SHOX PITX2 HOXB2 FOS ZNF385C FOXK1 MYF6 FLYWCH1 PRDM4 NR1I3 DPF1 ZNF724 ZNF485 PLAG1 ZNF311 IRX6 PBX1 VSX1 ZNF33B ZNF581 ZNF558 ZNF425 ZNF211 FOXG1 HSFX2 ARNT ZIM2 FOXH1 ZNF483 KLF9 ZNF57 ZNF780B HIVEP1 ZBED11 ASCL3 SP7 ZFP69B ZIK1 ZNF597 POU2F3 ZNF527 ZNF394 HOXC12 TGIF2LX GSC ZNF543 TBX4 RAX ZNF627 MBNL2 PROX1 DUX4 CREBZF TFAP2E MYT1 TFAP4 ZNF660 ZNF462 ZNF607 PIN1 PPARA ZNF518B ZNF184 SOX6 PLAGL1 PRMT3 ZNF670 GBX1 RFX3 SOX30 TCF7L2 ZBTB11 XPA GATA1 ATF6 RHOXF1 ZNF605 ZNF790 TBPL1 NFATC3 ZNF695 ZNF233 ZNF322 SOX15 GATA4 KLF4 HES4 ZFP42 RARB DBP FOXL2 GPBP1 CREB5 ESR1 FIGLA HSFY1 ZNF575 ZNF428 ZNF281 TBX15 POU3F3 RBCK1 ZNF285 NR1I2 ZFP64 ZNF92 MAZ NEUROG3 SMAD5 TGIF2 ZBTB43 HOXD11 HNF1B STAT2 GABPA ZSCAN10 CXXC5 OLIG1 CREM ZNF512 FOXD4L3 NPAS2 ZNF71 NHLH2 NFYB ZNF366 NFIC ZNF589 ZNF221 ZNF530 ZSCAN18 EPAS1 LYL1 SOX4 SP1 HMX3 NR1H2 NAIF1 NFE2L1 FOXD2 DMTF1 ZNF250 RELB NEUROG2 CEBPE GLIS2 ZNF785 ZNF763 TIGD4 ZNF26 RAX2 CREB3L1 ZBTB7B FOXI1 ZNF334 ZNF169 NCOA2 ZNF814 ZNF561 ZNF599 ZNF524 GLI4 MBD2 KLF7 EGR2 GLI1 ZNF208 NR2C1 IRX2 RELA ZNF157 HSFX1 ZNF3 FOSL2 ZBTB9 SPDEF ZNF484 JDP2 IRX3 IRF1 OTX1 AHCTF1 ZNF467 LHX8 SATB1 RFX7 ZNF318 ZNF117 MYBL1 ESRRG GLI2 ETV3L ZNF534 HINFP OSR1 TSC22D1 JUND SIX5 SETBP1 PRDM9 GSC2 KLF14 MLXIPL ZNF730 ZNF510 ZNF680 ZNF549 ANHX ATF7 ZNF268 TBX22 ZNF772 SRCAP ZNF468 ZUP1 OVOL3 SP100 HAND2 FOXF2 GSX2 ZNF181 ETV1 NR4A3 CEBPZ HDX PHOX2A MYPOP BSX ZNF567 PAX5 ZFHX2 ZNF606 ZNF93 MEF2B ZNF224 DLX3 ZNF347 PHF1 ZNF473 ZNF780A ZNF354C ZFP30 ZNF225 PAX9 ZNF628 ZFP69 ASCL5 ZNF835 ZNF441 ZNF704 ZNF488 BATF HIVEP3 TSHZ2 ZNF410 THAP5 ZNF665 ZNF792 LHX6 TRERF1 ZNF516 KLF8 ZNF750 HIVEP2 PRRX1 ZNF28 DMRTA1 ZNF891 ZNF7 ZNF654 ZNF816 EN2 ZNF180 ZSCAN21 ZNF787 NME2 CREB3 ARID2 ZNF442 DMRT1 ZMAT4 THAP2 SPEN ZNF586 BCL6B HIC1 SREBF1 RORB ZNF343 FOXC2 HOXB1 ZFP3 HOXD9 ZNF583 RXRG ZNF852 SMYD3 ZNF174 ATF2 MEOX1 OLIG3 CSRNP3 ZNF711 ZNF773 NOBOX EHF BPTF MYNN ZNF326 ZNF623 MEF2C ZNF761 POU1F1 ANKZF1 TRAFD1 PRDM14 ZNF566 LIN54 RBPJL BHLHE40 ZNF830 REPIN1 ZNF678 NR3C2 ZNF74 VEZF1 ZNF90 ZNF572 NCOA3 NFIL3 ZBTB3 ZNF10 FOXD3 RBAK ZNF587B PRDM13 HOXB6 ZNF75A NR2F1 ATF6B HNF4A SP110 ZBTB40 ZNF248 RFX8 ZFP92 GBX2 ZSCAN22 ATOH7 ZNF550 ZNF500 PHF20 NCOA1 ZNF267 AR MYOG BNC2 ZNF841 ZBTB34 MBD4 MYRF ZNF44 ZNF254 SREBF2 SIX4 E2F7 ZNF256 TEAD1 ZNF846 ZNF611 CENPX ZNF320 ZNF705B YBX1 NRF1 ZEB2 ZNF613 ZNF20 HESX1 GTF2I NR4A2 RHOXF2 ZNF430 IRF5 LMX1B SOX8 ZNF677 ZNF565 FOXN1 ZNF275 ZBTB22 CUX2 ETV7 ZNF8 ZNF257 GFI1 ZNF615 ZNF559 ZNF135 ZNF630 ZNF470 ZNF445 NOTO ZNF335 ZNF682 ZNF580 ZNF304 NFAT5 FOXO6 ZNF398 ZBTB8B DBX2 RUNX3 DLX1 LHX1 LEF1 IRF4 TGIF1 ZNF395 FOXJ3 HMGN3 DACH2 PKNOX1 MAFF LCORL SOHLH2 ZNF100 MYB SOX14 ZNF718 ZNF804B THYN1 BAZ2B FEV ZNF557 MYF5 ZNF234 PAX3 FOXD4L6 USF3 SCML4 ZNF571 ZNF652 NACC2 ZFP14 NFATC2 SETDB2 POU4F2 NFKB1 DR1 ZIM3 ZNF689 NPAS1 TIGD6 ZNF232 BARX1 ZNF383 THAP4 SOX17 ADNP2 FOXO4 ZNF765 ZNF598 DACH1 MSANTD4 ZNF860 FOXN3 ZBED5 ZBTB12 DMRT3 HOXA6 FOXB2 SGSM2 ZNF705A ZNF766 FOXP3 KCMF1 KMT2B HOXC10 HOXA1 ZNF609 GLIS1 CDX1 ZNF317 SAFB2 TCF7L1 FOXE3 ZNF697 LHX5 KLF15 HIF1A SPIC ZNF142 ZNF823 EEA1 ASCL4 ZNF274 ZNF43 SETDB1 SMAD9 FOXO3 FOXM1 ZNF850 ELF5 RFX5 YY2 E2F2 GLIS3 SIX1 OTP RUNX2 BHLHA15 ZNF384 OVOL2 SIM2 USF1 RFX2 ZBTB2 ZNF253 ZNF791 ZNF133 ZNF554 ZSCAN30 ZNF639 ZNF619 ZNF182 E2F8 ZNF19 HSF1 ZNF541 OLIG2 SEBOX LBX1 ZNF496 ZNF714 KLF10 GATAD2A SOX12 DNTTIP1 PRRX2 PATZ1 IRF8 ZGLP1 ZBTB16 LHX3 VENTX ISL2 ZSCAN1 GTF2IRD2B XBP1 OTX2 LCOR ZNF337 CREB3L2 ZNF101 DMRTB1 PRDM2 FOXR1 ELK1 ZNF783 SNAPC5 LBX2 FOXP4 ZFHX3 AHR ZKSCAN2 ZNF668 BMAL1 TFAP2C ETV2 ASH1L ZNF793 SALL2 L3MBTL3 ZNF683 ZNF687 ALX3 ZNF260 HES1 ZNF804A MYT1L NR2C2 ZNF774 MTERF4 ZBTB5 SIM1 SP140L MYCL ZNF16 SP6 ZNF77 ZFPM1 NFE2 SCRT1 FOXA3 NR1H4 TAL2 ZKSCAN8 NPAS3 MNX1 CXXC1 ZNF827 ISL1 ZNF514 HES7 TET2 PRR12 TIGD7 ZNF276 ZNF292 EN1 MYCN BHLHE41 ZNF197 ZNF17 ZNF880 CAMTA1 PAX4 PAX1 L3MBTL4 ZNF770 STAT3 HEYL ZNF568 ZNF600 GRHL1 ZNF22 GATAD2B YY1 RARA ETS1 TERF1 ZNF81 MYOD1 TCF23 GATA3 GZF1 ZNF777 ZNF99 ZFPM2 HSF5 ZNF286A THAP1 PAX7 ZBTB39 L3MBTL1 LIN28B TIGD3 CEBPG ZNF287 ZNF800 ELF2 SPZ1 PHOX2B HBP1 ZNF331 RAG1 ZNF585A ZNF160 ZNF48 ZBTB24 EVX1 TBX5 ZNF414 TFDP2 HOXA3 TP53 MEF2A ZNF577 TSHZ1 ZNF155 ZNF519 HOXC13 SKOR1 ATOH8 HOXD3 ZNF506 SKOR2 HMGA1 ZNF280D PBX3 NFKB2 HOXD4 GLMP ZFP1 GTF2B ZNF37A ZNF512B ZNF454 ZNF555 MTERF1 RREB1 CENPA DMRT2 ZNF721 ZNF229 ZNF296 ZSCAN31 GTF3A ZNF716 FOXN2 ZBED1 HMBOX1 ZKSCAN1 ZIC1 DPF3 ZNF878 ZNF705G TRPS1 PRDM10 FOXN4 NFX1 RUNX1 GLYR1 HNF4G ZNF708 PA2G4 HMX1 KLF16 CLOCK ZNF407 LHX9 ZNF200 ZSCAN25 ZNF175 ZNF32 SP2 CHAMP1 ZBED4 ZNF319 ZNF875 ZBTB32 ZNF503 ZNF547 ZNF2 FOXD4 ZNF831 IRF6 ZNF707 ZHX1 PRDM8 FOXA1 PRDM5 PGR HOXA7 ZNF227 ZNF552 POU4F1 ZNF316 ZNF222 NFATC4 ZFP28 CEBPA ZNF136 POU6F2 TLX3 PHF21A POU4F3 ZNF18 BHLHE23 PBX4 ASCL2 ZNF391 TIGD5 ATF4 SIX2 ZNF214 GTF2IRD2 CIC CBX2 SP4 NR1D2 PAX8 RLF ZNF263 SOX5 E2F4 ZBED3 ZSCAN20 ZNF525 FERD3L ZSCAN5C ZBTB45 MEF2D TFEC SNAPC2 CASZ1 DLX2 ZNF696 NR4A1 ZNF138 HOXC8 ZNF608 TIGD2 POU3F1 RARG PURA ONECUT1 ZBTB37 ZNF507 SOX1 EMX1 CENPB TCF3 PDX1 TBX21 MECP2 ZNF699 ZIC2 UBP1 LTF MSANTD3 ATF1 HOXA5 TAL1 TERF2 PAX6 SOX3 TIGD1 CCDC17 ZNF587 SP8 MAFA FOXB1 PLSCR1 HOXC4 ZNF771 ZNF114 PPARD AKNA ZNF701 TEF AHDC1 MSANTD1 DUXA ZNF585B MAX NFE2L3 ZNF479 POU5F2 SOX10 ZNF420 KDM2B ZIC3 DNMT1 SP140 ELF3 ZNF25 SPI1 ZBTB18 ZNF365 JUNB TCF15 ZNF853 HOMEZ ARGFX ZNF207 ZNF713 TFCP2L1 NFYA CREB1 GRHL2 CREB3L4 ZNF737 THRA SHOX2 ZNF492 SALL3 ZNF282 ZBTB7A FOXP1 ZNF732 ZNF532 PITX1 ZNF429 ZNF511 TFCP2 SOX18 DEAF1 ONECUT2 PKNOX2 ZNF438 ZFP90 ZNF821 MTERF2 ZNF576 BACH2 ZNF34 REL MBD3 ZNF556 KLF13 ZNF513 NEUROD4 SP5 ZGPAT THAP8 ZNF592 KLF5 ZNF621 FLI1 ZNF235 ZNF346 CREBL2 ZNF146 KDM5B UNCX ZNF367 ZNF844 FOXE1 DBX1 ZKSCAN4 PREB STAT4 FBXL19 HNF1A ZNF239 ZNF491 ATF3 FAM170A ZNF85 ZNF230 ZNF548 SPIB
